Gene lists read by software from the paper's tables and supplementary files (Rummagene). Names were converted to human gene symbols, whatever the organism studied; row order is not kept.

Genes (17): BAK1, BAX, BBC3, BIRC5, CDKN1A, FAS, GADD45A, IGF1R, MDM2, MYC, PCNA, PMAIP1, SERPINB5, TP53, TP53AIP1, TP63, TP73
Column: pone.0089952.s001.docx-0-Gene
Caption: broad range of human cancers that regulates p53 pro-apoptotic activity (See Table S1 in **File S1**)  Combined Supporting Information file containing: Table S1, Location and function of the selected genes. Table S2, Heterogeneity in single nucleotide polymorphism (SNP) risk estimates among bladder cancer subphenotypes defined according to stage and grade in the Spanish Bladder Cancer Study. Table S3, Heterogeneity in single nucleotide polymorphism (SNP) risk estimates among bladder cancer subphenotypes defined by p53 expression in the Spanish Bladder Cancer Study.(DOCX)  Click here for additional data file

Genes (8): BIRC5, CDKN1A, FAS, IGF1R, PMAIP1, SERPINB5, TP53AIP1, TP73
Column: pone.0089952.s001.docx-1-Unnamed_0

Paper: PMC4018346
